Gene lists read by software from the paper's tables and supplementary files (Rummagene). Names were converted to human gene symbols, whatever the organism studied; row order is not kept.

Genes (16): AK2, BAG4, CDC6, CLN5, CPM, DYRK3, GPC5, GSDMB, ITFG1, PCDH9, PLXDC1, PRKAG2, PTK2, RAPGEFL1, TOP2A, ZMYND8
Column: ISRN.ONCOLOGY2012-710692.nxml--Gene
Caption: in 19/22 (r = 0.75), and 9/22 (r = 0.22) in the DOP-amplified experiments (**Table 1**)  Quantitative real-time PCR results compared with array CGHSCOMPTOP2ACDC6TEM7PRKAG2Link-GEFIIPRO2521GPC5AK2PCDH9CPMCLN5DYRK3PTK2PRKCBP1CDA08KIAA0725BAG4

Paper: PMC3317021
